Gene lists read by software from the paper's tables and supplementary files (Rummagene). Names were converted to human gene symbols, whatever the organism studied; row order is not kept.

Genes (177): ABCB4 ABCB8 ACADSB ACLY ACTG1 ACTL7B ACTR1B AGRN AIFM3 ALAS2 ALDH3A1 ALDH5A1 ALMS1 AMY2A ANAPC4 ANGPTL3 AP1AR AP1G1 AP2S1 AP3B1 APBB1 APPL2 ARFIP1 ARID1B ARL8A ASF1A ASIC1 ATP5F1A ATP5MC1 ATP5MC2 ATP6AP1 ATP6AP2 ATP7A AVPR1B BCAR1 BCL10 BCS1L BMAL1 BRCA2 BSND BUB1B CACNB1 CASP7 CAV1 CAV2 CBX1 CCP110 CD63 CDC26 CDH1 CENPF CHAD CHRNA1 CHRND CLASP1 CLDN16 CLDN17 CLN3 COL16A1 COL4A3 COL7A1 COPB2 COPE COPG1 CROT CYFIP1 CYP2C19 CYP2C9 DCTN2 DCTN3 DERL2 DHX15 DLG4 DMXL2 DNAJA3 DPM3 EFHC1 EIF3J EPAS1 EPB41 EZR FOXC1 GGA2 GLIS2 GML GTF2F1 GUCY2F HBQ1 HDAC4 HDAC6 HELLS HNRNPA1 HNRNPU IL2RG INPP5K INTS7 IPO5 IPO7 IQGAP1 ITGAE KCNC3 KIF5C KPNB1 KRT19 LAMC1 LAMP3 LATS1 LIMA1 LLGL1 MACROH2A2 MAP1S MAPRE1 MARK4 MED21 MFN2 MRPL51 MRPS10 MRPS15 MRPS35 MSTO1 MYL11 MYL6B MYL9 MYO6 NAP1L4 NDUFB6 NDUFS2 NF1 NRAP NUCB1 NUFIP1 NUMA1 P3H4 PAM PDE4B PEX2 POLR2L POP1 PPARGC1A PPP3CB PRKCI PSMD11 RAB11FIP5 RAB14 RAB30 RAB9A RASSF9 RCN1 RER1 RFC2 RGMB RGS12 SF3B3 SHROOM2 SHROOM3 SLC17A5 SNTB1 SORBS3 SPRR1A SPTB SPTBN4 STEAP2 SVIL SYTL2 TAF6 TBC1D10A TGFB2 THY1 TMPRSS15 TOPORS TPM1 TRAT1 TRIM23 TUSC3 UTP4 ZMAT5 ZMIZ2
Column: pone.0123047.s003.xlsx-Table_S2_C5_CC_trt_5_-_trt_0-Unnamed_19

Genes (170): ABCB8 ABCC1 ACADVL ACR ACTL7A ACTN2 ACTR2 AIMP1 AIP ALAS2 ALDH4A1 ALG1 ALS2 ANAPC5 ANG ANXA2 AP1G1 AP1G2 AP3B2 APBB2 APCS APTX ARCN1 ARID4A ARL8B ASF1A ASH2L ASIC3 ATP2C1 ATP5F1B ATP5IF1 ATP5MC2 ATP5MC3 ATP6V1A AVPR2 BNIP3 BUB1 CACNB2 CADM1 CAND1 CAV2 CBX5 CCDC88A CDC16 CDH24 CETN1 CHI3L1 CHRNA2 CHRNE CLDN17 CLDN18 CLIP1 CLN3 CLN5 COIL COL18A1 COL4A4 COLQ COPE COPG1 COPG2 CRISPLD2 CTDNEP1 CYP2C9 CYP39A1 DBNL DCX DERL3 DHX8 DNM2 DSN1 ECH1 EDEM1 EGFR EPB41L2 ERCC2 ETFA FGD1 FLOT1 FZR1 GGA3 GNA14 GTF2H1 H1-7 H4C16 HBZ HDAC5 HIPK2 HNRNPA2B1 HNRNPUL1 INTS8 IPO5 IPO7 ITGAM ITLN1 KCNC4 KGD4 KIF11 KIFAP3 KLHDC3 KNL1 KPNA1 KRT2 LATS2 LIG4 MAGEE1 MAPRE1 MAPT MED22 MRPL52 MRPS11 MRPS16 MSTO1 MTX2 MYL11 MYL9 MYO1A MYO7A MYOM1 NCR1 NDUFS1 NDUFS3 NEXN NF1 NUCB2 NUP107 PAFAH1B1 PAM PCM1 PDE4D PEX3 PICK1 PKHD1 POLR3C POP7 PPT1 PSMD12 PTPRC RAB22A RAB35 RAF1 RFC3 RHOT1 RTN4RL1 SCAF11 SCG5 SGMS1 SHROOM3 SLC30A3 SLC30A5 SLU7 SMC1A SNTB2 SPG21 SPRR1B SPTBN1 SRCIN1 SRSF2 SYTL4 TAF7 TEP1 THY1 TNNC1 TPM2 TPT1 TRIM23 USH1C ZAP70 ZBTB16 ZRSR2
Column: pone.0123047.s003.xlsx-Table_S2_C5_CC_trt_5_-_trt_0-Unnamed_20

Genes (164): ABCC1 ABCC3 ACAT1 ACTB ACTL7B ACTN3 ACTR3 AK5 AKR1B1 ALG3 AMOT ANG ANGPT2 AP1G2 AP1S1 AP3D1 AP4B1 APOA1 ARAP3 ARFGEF2 ARID1A ASH2L ASIC4 ATF6 ATG4A ATP5F1A ATP5F1C ATP5MC3 ATP5PF ATP6V1B1 ATP7A ATXN1 B4GALT1 BACE1 BMAL1 CACNB3 CADM3 CCP110 CD2AP CD63 CDC23 CDC27 CDCA5 CDH1 CHRNA3 CLASP1 CLDN1 CLDN18 CLDN19 CLN6 COG2 COL10A1 COL1A2 COL4A5 COPA COPG1 COPG2 COPZ1 CORO1A COX15 CRIPTO CYP39A1 CYP3A4 DAD1 DCTN2 DDX11 DDX19B DHRS9 DKC1 DMD DNAI2 ECI2 EFNB1 ERCC3 ERN1 ETFB EVL EZR FGD2 FURIN GHSR GNAI1 GNAS GTF2H4 HDAC6 HMGN1 HNRNPC HNRNPDL IKBKG INTS9 IPO7 ISG20 ITGAX KCND3 KIF22 KIF4A KIFC3 KPNA1 KPNA3 KRT3 LRPPRC MACROH2A1 MARK4 MED26 MRPL55 MRPS12 MRPS18A MTX2 MYH9 MYL11 MYO18B MYO1C MYOZ2 NDE1 NDUFS2 NDUFS4 NRAP NUP133 OPA1 P3H4 P4HB PKD2 PML PNPLA8 POLB POLR3G PSMD13 RABEP1 RCC1 RFC4 RHOT1 RHOT2 RIMS1 RPP30 RSF1 RTN4RL2 SCUBE1 SELP SFTPD SGCA SHROOM2 SLC17A5 SLC30A5 SLC34A3 SNAPIN SNRNP200 SNTG1 SORBS1 SPRR3 SPTBN2 STAG3 STEAP2 TAF8 TAP2 TGFB2 TNNI3 TOP2A TOPBP1 TP53 TPM3 TRAPPC4 TRIP6 TSG101 ZNF148
Column: pone.0123047.s003.xlsx-Table_S2_C5_CC_trt_5_-_trt_0-Unnamed_21

Genes (161): ABCC3 ABCC4 ACTL6A ACTN2 ACTR1A ACVR1 AIF1L AKAP7 AMFR AMH ANGPTL1 ANLN AP1S1 AP2S1 AP3S2 API5 APOA2 ARF6 ARFIP1 ARID1B ARR3 ASF1A ATF6 ATG4B ATP5F1A ATP5F1B ATP5F1D ATP5PF ATP5PO ATP6V1C1 ATP7B BCAM BET1L CACNB4 CDC16 CDC26 CDC42BPA CDK5RAP2 CDT1 CHODL CHRNA4 CLASP2 CLDN10 CLDN19 CLDN2 CLN5 COL11A1 COL3A1 COL5A1 COPB1 COPG2 COPZ1 COX18 CTDNEP1 CTNS CYP3A4 CYP3A5 DDOST DDX21 DHCR7 DLG1 DNALI1 DOLPP1 DSN1 DST EFTUD2 EGFR EHHADH ERC1 ERCC5 EXT1 FAP FGD4 GALNT15 GIPC1 GNAS GOLGA4 GOPC GRPEL1 HCLS1 HDAC7 HNRNPM INCENP ITGB3 ITLN1 KCNE1 KLC1 KNTC1 KPNA1 KPNA3 KPNB1 KRT31 LRCH4 MACROH2A2 MAD2L1 MAP3K13 MCM3 MED30 MIS12 MRPS10 MRPS15 MRPS18C MYO1A MYO1C MYO3A MYOM1 NDUFS3 NDUFS7 NEB NEFH NUMA1 NUP153 OPA1 PDIA6 PGM5 PKHD1 POLR3H PRC1 PSEN1 PSMD14 PTBP1 PTPRC PXMP4 RAB27A RFC5 RHOT2 RPP38 S100A12 SDHAF3 SGCB SGMS1 SLC2A4 SLC30A5 SLC34A3 SLC46A1 SLC4A1 SMARCA5 SNRNP40 SNTG2 SNX17 SORBS3 SPTBN4 STX12 SUV39H1 SVOP SYNE1 SYNRG TAF9 TGM1 TGM3 TIMELESS TNNT2 TPM4 TREH TRIM23 TRPC4AP TUBD1 UBE2I VCL ZFYVE1 ZNF281
Column: pone.0123047.s003.xlsx-Table_S2_C5_CC_trt_5_-_trt_0-Unnamed_22

Genes (150): ABCC4 ABCC5 ACO2 ACTL6B ACTN3 ACTR1B ACVR1B AKR1C1 AMOT AMTN ANGPTL2 ANK3 ANKFY1 AP2S1 AP3B2 AP4B1 APC APOA5 APOBEC3F ARFIP2 ARID4A ARRB1 ASH2L ASPH ATG4C ATP5F1B ATP5F1C ATP5F1E ATP5PO ATP6V1E1 ATXN1 ATXN2 BCS1L CACNG1 CCAR2 CCR5 CDC27 CDC42BPB CENPA CEP250 CHRNA6 CLDN11 CLDN2 CLDN20 CLN5 COL13A1 COL4A2 COL5A2 COPB2 COPZ1 CORO1A COX18 COX6B2 CSPG5 CTSC CYP3A5 CYP4A11 DAD1 DCTN1 DDX24 DERL1 DPM3 DST DYNC1I1 ECPAS EFEMP2 EGFR EIF2S1 EIF5A ELP1 ERC2 FBXL4 FGD1 FGD5 FIGLA FIS1 GOPC GPAA1 GYPC HCRT HDAC8 HELLS ITGB4 IVNS1ABP JUNB KCNE5 KLC2 KPNA3 KPNB1 KRT5 LAT LBR LDLRAP1 MAP1S MCM7 MED4 MIS12 MRPS11 MRPS16 MRPS21 MUC16 MYO6 MYOZ2 NDUFS4 NDUFS8 NEFL NIFK NSRP1 NUP160 POLR3K PRKCI PSEN1 PSMD2 PTPRC RAB11FIP5 RAB35 RAB37 RALY RPA1 RPP40 SGCD SGMS2 SLC27A2 SLC46A1 SMARCB1 SMC3 SNRPA1 SOD1 SORBS1 SPACA3 SPTA1 SRCIN1 SSPN STAB2 STEAP2 STX3 SVIL SYCE1 SYN3 TBP TF TIPIN TMBIM6 TOMM22 TPM1 TTN TUBE1 TUBG1 UGGT2 ZBTB16
Column: pone.0123047.s003.xlsx-Table_S2_C5_CC_trt_5_-_trt_0-Unnamed_23

Genes (142): ABCC5 ACE ACOT2 ACTN4 ACTR1A ACTR2 ACVR1C AKR1D1 AMPH AMY2A ANGPTL3 ANKRD13C AP1G2 AP3B2 AP3S1 AP4M1 APOBEC3G APOD APPBP2 ATF6 ATG4D ATP5F1C ATP5F1D ATP5MC1 ATP6V0A4 ATP6V1F ATXN3 B3GALT6 BCL2 BMAL1 CACNG2 CD24 CD79A CDC42BPG CDH1 CDK5RAP2 CENPC CEP290 CHRNA7 CLDN12 CLDN20 CLDN22 COL15A1 COL4A3 COL5A3 COPE COX15 CSPG5 CTNS CTSF CUZD1 CYFIP1 CYP4A11 DCT DDOST DDX47 DERL2 DLGAP5 DYNC1LI2 EDEM1 EMD EMG1 ERBIN FBXO7 FGD2 FGD6 FIS1 FOXE3 GET3 GNPAT GRM7 GYS2 HDAC9 HMGB2 ICA1 IGF2R INCENP INTS1 ITGB6 JUND KCNE2 KPNB1 KRT6A LAT2 LDLRAP1 LEMD3 LRIT1 LSM4 MAP3K11 MARS2 MED6 MRPS12 MRPS18A MRPS22 MYO9B MYOM1 NBEA NCAPD2 NDUFS7 NDUFV1 NEB NECAP2 NEFM NPM2 NSL1 NUAK2 NUP107 NUP214 PFKFB1 PLAUR POLR1G PPARGC1A PSMD3 RAB11FIP5 RAE1 RGMB RND1 RPA2 RPGRIP1L RRP9 SGCE SHROOM2 SMARCC1 SNRPB SORBS3 SPINK5 SPTAN1 STEAP2 STX3 STX6 SYCE2 SYNPO TAS2R16 TNNC1 TOMM34 TP53 TPM2 TPX2 TRAPPC4 TRIP6 TUBG1 TUBGCP3
Column: pone.0123047.s003.xlsx-Table_S2_C5_CC_trt_5_-_trt_0-Unnamed_24

Genes (139): ABI1 ACOT9 ACTR1A ACTR1B ACTR3 ACVR2A ADAM18 AKR7A3 ANG ANLN ANP32A AP1S1 AP3S1 APBA1 APCS APH1A APOL1 APPL1 ARHGEF2 ASF1A ASNS ATF6 ATP2C1 ATP5F1D ATP5F1E ATP5MC2 AURKA B4GALT1 BCS1L BNIP3 CD28 CDH24 CDK6 CDK8 CENPE CEP250 CEP41 CHMP1A CHRNB2 CLDN14 CLDN22 CLDN23 COL16A1 COL4A4 COL6A3 COPG1 COX18 CTSC CUZD1 CXCR2 CYFIP2 DCT DDX54 DERL1 DERL3 DHRS9 DMBT1 DOP1A DYNLL1 ECPAS ENTPD4 EPC1 EPM2A EVL FBN1 FBXO5 FGD4 FOXF1 FURIN FZR1 HACL1 IGF2R INPP5J INTS10 ITGB1 ITGB7 JUN KCNG2 KIF22 KLHDC3 LASP1 LAX1 LBR LMNB1 MAPRE1 MED8 MFN2 MRPL10 MRPS15 MRPS18C MRPS24 NDUFS8 NECAP2 NF1 NOL6 NUDT21 NUFIP1 NUP133 NUP50 PAFAH1B1 PALLD PDCD7 PFKL PHF21A PIGK PRNP PSMD4 RAB11A RAE1 RAF1 RASSF9 RPA3 SCAF11 SEC23IP SGCG SHROOM1 SHROOM2 SLC22A12 SLC4A1 SMARCC2 SNRPB2 SPTB SRCIN1 SURF6 SVIL SYNRG TCHP THY1 TMED10 TNNI3 TOM1 TPM3 TRAPPC4 TTN TUBG1 TUBGCP3 VCL VDAC1 ZW10
Column: pone.0123047.s003.xlsx-Table_S2_C5_CC_trt_5_-_trt_0-Unnamed_25

Genes (132): ACE ACP6 ACTR1B ACTR2 ACVR2B ADCY8 AIF1L AKT1S1 ANGPT2 AP2S1 APBA1 APEX1 APH1B APLP1 APPL2 ARAP1 AREG ARL8A ARPC1A ASH2L ATP5F1E ATP5MC3 ATP5PB ATP7A ATXN1 AURKC AVP BCAR1 BET1 BNIP3 CD3E CDK9 CENPF CEP290 CEP57 CHRNB3 CLDN1 CLDN15 CLDN23 CLDN3 CLIP1 COL18A1 COL4A5 COL7A1 COPG2 COX6B2 CTSF CTTN CYLC1 DCTN3 DDX56 DERL2 DHCR7 DHRS9 DMBT1 DOP1B ECE2 EML1 ERN1 ERO1A FAM156A FAU FGD5 FOXF2 GOPC HAO1 INCENP INTS12 ITGA5 ITGB8 KCNH1 KLHDC3 LAMA2 LAYN LCK LDLRAP1 LEMD3 LLGL1 MAD2L1 MAF MAGEE1 MAPT MATR3 MRPL12 MRPS16 MRPS21 MRPS28 MT-ND1 NARF NDUFV1 NRSN1 NSL1 NUP153 NUP54 OIP5 PAM PFKM PHF5A PIGS PMF1 PPARGC1B PSMD5 RAF1 RBFOX1 RETSAT RGS19 RNF11 RPA4 SAP18 SERPINH1 SHROOM3 SHROOM4 SMARCD1 SNRPC SNTB1 SOD1 SPTA1 SPTBN1 SYNRG TMED2 TNNC1 TNNT2 TPM4 TRIP6 TUBG1 TUBGCP3 TUBGCP5 USH1C UTP18 VAMP8 VDAC2 ZNF148
Column: pone.0123047.s003.xlsx-Table_S2_C5_CC_trt_5_-_trt_0-Unnamed_26

Genes (128): ACP1 ACTR2 ACTR3 ACVRL1 ADAP2 ADORA2A AKAP4 ALDH3A1 ANGPTL1 APH1A APH1B APOA1 APTX ARCN1 ARL8B ARPC1B ASIP ATP5MC1 ATP5PF ATXN3 BAX BNIP3 BTC CABP4 CASP7 CD6 CEP41 CEP63 CHAF1A CHEK1 CHRNB4 CLASP1 CLDN10 CLDN16 CLDN3 CLDN4 CLN3 COL1A2 COL5A1 COL8A1 COPZ1 CXCR2 CXCR4 DEDD DERL3 DHRS9 DNAJB6 DNASE2 DOLPP1 ECE2 EGFR EML2 ENTPD4 ERO1A EXT1 FGD6 FMO3 FMR1 GATAD2A GET3 GLE1 HAO2 HCCS IGF2R INTS2 ITGB1 KATNA1 KCNH2 L3MBTL4 LAMA3 LDLRAP1 LMNB1 LYN MALL MAPRE1 MARK4 MCM2 MIS12 MRPL23 MRPS18A MRPS22 MRPS35 MYO7A NARF NDUFA1 NEFL NNT NRSN1 NUP160 NUP62 P3H4 PAM PIF1 PIGT PIK3R1 PML PPIH PPT1 PSEN1 PSMD7 RETSAT RHOT1 SAP30 SCUBE1 SLC9A7 SMURF2 SNRPD1 SNTB2 SORBS1 SPAG6 SPTAN1 SPTBN2 SURF4 THRAP3 TNNI3 TPM1 TSC1 TTN TUBGCP6 UBE2I UTP20 VCL VDAC3 VWF WDFY1 ZMIZ2 ZNF281 ZW10
Column: pone.0123047.s003.xlsx-Table_S2_C5_CC_trt_5_-_trt_0-Unnamed_27

Genes (117): ACTR3 ADAM17 ADAM18 ADRM1 AFG3L2 AIF1L AKAP9 ALOX12 ANGPTL2 APOA1 APOA2 APOA5 ARCN1 ARFGEF2 ARID1A ARPC1B ARPC2 ATF6 ATP5MC2 ATP5PO ATRN BBS4 BCL2 BNIP3 CACNA1A CALCB CAV1 CBX1 CD79A CEP57 CETN1 CHAF1B CHMP1A CHRND CLDN11 CLDN17 CLDN4 CLDN5 CLIP1 COL3A1 COL5A2 COL9A1 COX15 CTNS CYFIP1 CYLC1 DEDD2 DHRS9 DMXL2 DOLPP1 DPM1 DYNC1I1 ECPAS EGFR FIS1 FMO3 FXR1 GALC GBA2 GCM1 GNAZ HSD17B4 HSD3B1 ICA1 INTS3 ITGB1BP1 KATNB1 KCNH4 KGD4 LAMA4 LIMA1 LRPPRC MAL MATR3 MCM7 MRPL40 MRPS18C MRPS24 MT3 MYH10 MYH9 NDC80 NDUFA13 NEFM NLGN1 NRSN2 NUMA1 NUP107 NUP214 NUP88 OXA1L PIGU PMF1 POLA1 PRDX3 PRPF18 PRPF31 PSEN2 PSMD8 RHOT1 RHOT2 SMPD4 SNRPD2 SNTG1 SOD1 SORBS3 SPTB SPTBN4 SUDS3 SUGT1 SYNPO SYTL1 TMED10 TNNT2 TPM2 UXT VCL
Column: pone.0123047.s003.xlsx-Table_S2_C5_CC_trt_5_-_trt_0-Unnamed_28

Genes (114): ACVR1 ADAM2 ADCY10 AGPAT5 AKAP13 AKAP4 ALMS1 ALS2 ANGPTL3 APOA5 APOC1 ARCN1 ARFIP1 ARHGDIB ARID1B ARPC2 ARPC3 ATP5MC3 ATP5PB BAX BET1 BIRC5 C1QA CARS1 CBY1 CCDC88A CCNO CEP290 CEP63 CETN3 CHEK2 CHRNE CLASP1 CLDN12 CLDN18 CLDN5 CLDN6 COL4A2 COL5A3 COL9A2 COX18 CTSE DBNL DCTN2 DKC1 DNASE2 DOLPP1 DPM1 DPM2 EGFR FAF1 GBA2 GEMIN2 GLA GLG1 GPAA1 GTF2F1 GUCY2D HSD17B3 HSD3B2 ICA1 IDE INTS4 KCNJ1 KIF11 KIF1B LAMB1 LAYN LDLRAP1 MALL MCM3 MET MRPL19 MRPL41 MRPS21 MRPS28 MYCN MYH9 MYO6 NDUFA2 NME2 NPTN NSL1 NUP133 NUP50 NUP98 PAFAH1B1 PKP1 PLEKHF2 PRPF8 PSME1 PURA PYCARD RAD51 RB1 RHOT2 RPL13A RTN1 SDHA SMC1A SNRPD3 SNTG2 SPTBN1 SRCIN1 SYNPO SYTL2 TAF6L TAS2R16 TMED2 TOMM22 TPM1 TPM3 TRAF7 TRPC4
Column: pone.0123047.s003.xlsx-Table_S2_C5_CC_trt_5_-_trt_0-Unnamed_29

Genes (112): ACVR1C ADAM23 ADCY8 AIFM1 AKAP9 ALS2 ANGPTL4 ANKRA2 APOD ARHGDIB ARHGDIG ARID4A ARL1 ARPC3 ARPC4 ARSG ASPH ATP5PF ATXN1 BCL2 BNIP1 BRCA2 C1QB CD2AP CETN1 CFAP45 CHST2 CIRSR CKAP5 CLDN14 CLDN19 CLDN6 CLDN7 CLIP1 COL4A3 COL6A3 COL9A3 COX6B2 CSF2RB CSPG4 DNAJB9 DNER DNMT3A DPM1 DPM2 DPM3 EVL FURIN GABARAPL1 GEMIN4 GNAS GTF2H1 GTPBP4 GUCY2F HLA-DOB HSD17B3 HSD3B1 IDI1 IMMT INTS5 KCNJ14 KIF15 KIF1B KIF23 LAMB2 LAMP2 LARGE1 MCM7 MRPL42 MRPS22 MRPS35 MTMR14 MUC20 MYO1A MYO6 NDUFA6 NECAP2 NPM2 NUFIP1 NUP153 NUP54 NUTF2 OCRL PAFAH1B1 PAG1 PDPN PNN POLB POLR1G PSME2 PURB PYDC1 RAB14 RCC1 RPA1 RTN4 SF1 SNRPF SPTBN2 SSPN SUGT1 SURF1 SYTL4 TGFB2 TGOLN2 TMED5 TOMM22 TOMM34 TPM2 TPM4 TRIP6 UBE2L3
Column: pone.0123047.s003.xlsx-Table_S2_C5_CC_trt_5_-_trt_0-Unnamed_30

Genes (110): ADAM29 ADCYAP1 ADRB2 AIFM2 ALMS1 AMFR AMOT ANXA9 APCS APOL1 ARHGDIG ARPC4 ARPC5 ASPH ATF6 ATP1A3 ATP5PO ATP7A ATXN3 BCS1L BMAL1 BNIP2 BUB1 C2 CCL25 CDC42 CDK8 CETN3 CHST4 CLASP1 CLDN15 CLDN2 CLDN7 CLDN8 CLOCK COL4A4 COL7A1 CX3CL1 DCTN2 DPM2 DPM3 DSN1 EDEM1 EGFR ELP3 EZR FIS1 GALC GOLGA3 GOPC GRIN1 GTF2H4 HLA-DRA HMGB2 HNRNPA0 HSD3B1 HSD3B2 HTATIP2 INTS6 ISOC1 KCNJ3 KGD4 KIF1B KIF4A LAMC1 LAMP2 LBR LDLRAP1 LUM MPV17 MRPL51 MRPS24 MYH9 MYO1C MYO6 NARF NDUFA9 NIFK NUFIP1 NUP160 NUP62 NXT1 PCDH15 PI4K2A PI4KA PMF1 PPT1 PRC1 PSME3 RASSF9 RCC1 RGS12 RPAIN SCYL3 SELENOS SF3A1 SNRPN SPTBN4 SUMO3 TAMM41 TCHP TMED9 TOMM34 TPM3 TSC1 TTN UBE4A UQCRB VCL VDAC1
Column: pone.0123047.s003.xlsx-Table_S2_C5_CC_trt_5_-_trt_0-Unnamed_31

Genes (102): ADAM8 ADM ADRB3 AIFM3 ALS2 AMPH APAF1 APLP1 APOB AREG ARPC5 ASF1A ATF6 ATP2C1 ATP7A ATP7B AVIL BAX BCKDHA BNIP3 C5 CBX1 CCL3 CDH13 CDK9 CHMP1A CLDN16 CLDN20 CLDN8 CLDN9 CLN3 CNTRL COIL COL4A5 COL8A1 CRIPTO CXCR2 DMC1 DPM3 EDEM1 EMG1 ERCC1 ERLIN1 FAP FPR1 GLA GOLGB1 GTF3C1 HCCS HCRT HNRNPA1 HPS1 HSD3B2 HSP90B1 IL13RA1 INTS7 IPO5 KCNJ4 KIF23 KNTC1 LDLRAP1 LEMD3 LONP2 MAGEE1 MRPL32 MRPL52 MRPS28 MYO5A MYO9B NDUFAB1 NECAP2 NEXN NOL6 NUP107 NUP214 NUP88 OIP5 PCLO PIKFYVE PSEN1 RAB14 RAE1 REPIN1 SF3A2 SLU7 SMARCA5 SPCS1 SPG21 TCHP TESC TNXB TPM4 TSC2 UBE4B UGGT1 UPP2 UQCRC1 VCL VDAC1 VDAC2 ZW10 ZYX
Column: pone.0123047.s003.xlsx-Table_S2_C5_CC_trt_5_-_trt_0-Unnamed_32

Genes (103): ADAM9 ADORA2A ADRM1 AK3 AMOT ANLN APOA1 ARF6 ARFGAP3 ASH2L ASIP ATG4A ATP1A3 ATP5F1A ATP7A ATP7B AZU1 BCKDHA BCKDHB BCL2 BIN1 BNIP3L C8A CASP7 CCNO CCR2 CDH23 CDKN2A CKAP5 CLDN17 CLDN22 CLDN9 CNTROB COG1 COL5A1 COL9A1 CPSF1 CYP3A4 DNMT3A EDEM1 EIF5A ERCC4 ERCC6 ERLIN2 FGD1 FYN GTF3C2 HLA-DOB HNRNPA2B1 HPS4 HSD3B1 HSP90B1 HSPA13 ICA1 IFNLR1 INTS8 IPO7 KCNJ5 KIF25 KIF5B LATS1 LMNB1 LRIT1 MLYCD MRPL55 MRPS35 MT-ND1 MYO6 NDUFB6 NECAP2 NID2 NPM2 NRAP NUCLEOLIN NUP133 NUP50 NUP98 PAM PARD3 PICK1 PPT1 PSEN2 RAB35 RANBP2 RASSF9 RPA1 SF3A3 SIRT2 SMC1A SP100 SSPN STIM1 TGM3 TRPC4 TSC1 TTN UQCRH USP33 VDAC2 VDAC3 VIM YIF1A ZWILCH
Column: pone.0123047.s003.xlsx-Table_S2_C5_CC_trt_5_-_trt_0-Unnamed_33

Genes (99): ADCY3 AFTPH ALAS2 AMPH ANXA1 ARFGEF2 ARFRP1 ATG4B ATP5F1B ATP7B ATRN AVPR2 AZU1 BCKDHB BCKDK BCS1L BGN BMF BSCL2 CALCA CCNA1 CCNT1 CCS CDK5 CDKN2AIP CLASP1 CLDN18 CLDN23 COG2 COL5A2 COL9A2 COX15 CROCC DCBLD2 DSN1 ERAP1 ERLIN1 ERN1 EXOSC1 FGD2 FOXC1 GET3 GRK2 GTF3C3 HLA-DRA HNRNPC HSD3B2 HSPA13 HYAL2 IFNL1 IGF2R INTS11 INTS9 IRS1 KCNJ6 KGD4 KIF2C KPNA1 LAMB1 LARGE1 LATS2 MAN1C1 MATR3 MRPS10 NAXE NDUFA1 NDUFS1 NME2 NUFIP1 NUP153 NUP54 NUTF2 PAFAH1B1 PARD3 PARD6A PEX1 POLA1 PRNP PTPRC RAB3A RANGAP1 RASSF9 RIMS1 RPA2 SELP SF3B2 SGCA SMC1A SMC2 SPG21 SPTBN4 STEAP2 TBCC UMOD VCL VDAC3 WASF2 WWP2 ZWINT
Column: pone.0123047.s003.xlsx-Table_S2_C5_CC_trt_5_-_trt_0-Unnamed_34

Genes (94): ADCY7 ADRM1 AGFG1 ALDH4A1 ANG APC APOA2 ARFIP1 ARRB1 ATF6 ATG4C ATP5F1C ATXN2 B3GALT5 BCKDK BGN BNIP1 BNIP3 BRCA2 CAPG CARTPT CASP7 CCNB2 CD40LG CDK5R1 CHAF1A CLDN19 CLDN3 CNTRL COG3 COL5A3 COL9A3 COX18 CPSF6 CTAG2 DSCAML1 ECPAS ERAP2 ERCC1 ERLIN2 ERP44 EXOSC10 FGD4 GTF3C4 H1-7 HNRNPF HPS1 IFI30 IL15 IL6R IMMT IRS1 KCNJ8 KIF3B KPNA3 LDLRAP1 LRPPRC LTC4S MAPRE1 MED1 MFN2 MPV17 MRPS11 NDUFA13 NDUFS2 NR0B1 NUP160 NUP62 NXT1 PAM PARD6A PARD6B PCSK7 PDPN PEX10 POLR1G PRKCI RAN RASSF9 RPA3 SELP SENP2 SF3B3 SGCB SHH SLC16A10 SMC4 SRSF2 STEAP2 SUGT1 SYNE1 SYNRG TBCD ZER1
Column: pone.0123047.s003.xlsx-Table_S2_C5_CC_trt_5_-_trt_0-Unnamed_35

Genes (91): ADCY9 AGL AGT ALDH5A1 ANLN APOA5 APPBP2 ARHGEF10L ATG4D ATP1A1 ATP5F1D ATRX AVPR2 BAX BCL2 BNIP2 BRCA2 C1QA CAPZA1 CAV1 CCL1 CCP110 CD55 CDK6 CDK8 CHAF1B CLDN2 CLDN4 CNTROB COG4 COL6A3 COLQ COX6B2 DCTN2 DYRK1A ECPAS ELANE ERCC4 ERLIN1 ERN1 EXOSC9 EXT1 FGD5 GTF3C5 HNRNPH1 HPS4 ITGA1 KCNE1 KCNK1 KIF3C KPNB1 LDLRAP1 LMAN1 LTC4S MACROH2A1 MAGEE1 MCL1 MED11 MGST2 MRPL32 MRPS12 NDE1 NDUFA2 NDUFS3 NUFIP2 NUP214 NUP88 PARD6B PCSK7 PEX11A PIF1 RAB13 RAE1 RB1 RPA4 S100A11 SCIN SF3B4 SGCD SLC2A4 SLC4A11 SNUPN SORBS1 STAG3 SUMO3 SYNRG SYT13 TBCE TFIP11 TMED10 TRAPPC4
Column: pone.0123047.s003.xlsx-Table_S2_C5_CC_trt_5_-_trt_0-Unnamed_36

Genes (90): ADCYAP1R1 AIMP1 AKAP13 AMACR ANXA1 APOD ARHGDIA AS3MT ATP2A2 ATP5F1E ATXN1 AURKA B3GALT5 BCS1L BDKRB1 BNIP3 C1QB CAPZA2 CAV2 CBX5 CCL13 CDC16 CDK9 CEP290 CGA CHEK2 CLDN20 CLDN5 COG5 COL7A1 CROCC CYCS DCTN4 DMD EDF1 ENOX2 ERLIN2 ERP44 EXT2 FAM32A FGD6 FOXC1 GTF3C6 HNRNPH2 HYAL2 ITGA10 KCNE2 KCNK6 KIF5A LAMP1 LBR MACROH2A2 MALL MAP1S MED12 MFN2 MGST2 MGST3 MRPS15 NARF NDUFA6 NDUFS4 NEDD9 NHERF4 NOAZFP NUP50 NUP98 PEX11A PEX11B PEX12 POLA1 RANBP2 RCC1 RPL13A S100A6 SGCE SHROOM2 SLC30A3 SLU7 SORBS1 STAG3 STOM SUMO1 SUV39H1 SYNRG TGOLN2 TIMM50 TMED2 TPT1 TYR
Column: pone.0123047.s003.xlsx-Table_S2_C5_CC_trt_5_-_trt_0-Unnamed_37

Genes (88): ADORA1 ALB ALDH5A1 AMT APC APOE ARHGDIB ATG3 ATP5MC1 ATP6V0E1 ATXN3 AURKC B3GALT6 BNIP1 BNIP3 BNIP3L C2 CAPZB CAV2 CCL14 CD207 CDC20 CDKN2A CENPF CIB1 CLDN22 CLDN6 CLIC1 COG6 COL8A1 CTAG2 DLGAP5 DST EED EPHB4 ERN1 EXT1 FGF18 FIS1 GPAA1 H1-7 HDAC1 HELLS HNRNPK IFI30 INPP5J ITGA11 KCNMA1 KIF5B LAMP2 LEMD3 MAN1C1 MED13 MGST3 MPV17 MRPS16 MT-ND1 MT3 MTMR14 NDC1 NDUFA9 NDUFS7 NUMA1 NUP54 NUTF2 OAS2 PEX12 PEX13 PURA RAB13 RANGAP1 RPL15 S100B SGCG SLC4A1 SMNDC1 SNAPIN SORBS3 STX12 SUV39H2 SYCE1 TJP1 TMED10 TMEM168 TOPBP1 TUBG1 VPS45 ZW10
Column: pone.0123047.s003.xlsx-Table_S2_C5_CC_trt_5_-_trt_0-Unnamed_38

Genes (87): ADORA2A ALS2 APEX1 APOL1 ARG2 ARHGEF2 ATG4A ATP5MC2 ATP6V1F B4GALT1 BARD1 BNIP3L C5 CALR CASK CASP7 CCDC88A CCL15 CDC27 CDKN2AIP CHMP1A CIRSR CLCN3 CLDN23 CLDN7 CLIC1 CLIC4 CLN3 COG7 COL9A1 DCTN2 EFEMP2 ELF4 ERP44 ESPL1 EXT2 FGFR2 FMR1 GATM H4C16 HDAC10 HERPUD1 HNRNPL ITGA2 ITGA5 KCNE1 KCNMB2 KIF5C LAMP3 LDLRAP1 LMNB1 MACROH2A1 MAP4K2 MED14 MRPL32 MRPS18A MYO16 MYO6 NDUFA1 NDUFAB1 NDUFS8 NUP62 NXT1 OAS2 OAS3 PAFAH1B1 PEX13 PEX16 PURB RPL27 SENP2 SHROOM2 SMC3 SNRNP200 SPG21 SPINK5 SRCIN1 SYCE2 TESC TIMELESS TMED2 TMEM187 TOPORS TPR TUBGCP2 VAPA ZWILCH
Column: pone.0123047.s003.xlsx-Table_S2_C5_CC_trt_5_-_trt_0-Unnamed_39

Genes (90): ADORA2B AMFR ANAPC11 APP APPBP2 ARL8A ASAH2 ATG4B ATP5MC3 ATP8B1 B4GALT7 BBS4 BCAS2 BSCL2 C8A CASQ1 CBX5 CCL2 CD207 CD2AP CDK1 CENPF CLCN3 CLDN3 CLDN8 CLIC4 CLIC5 CLN3 CLOCK COG8 COL9A2 COPA DCTN4 ELL2 ERBIN EXT1 FLOT2 FXR1 GPAA1 HADHB HAUS2 HDAC11 HMGCR HMGN1 HNRNPM ITGA3 ITGB1 KCNE2 KCNMB3 KIFAP3 LHCGR LIPA MACROH2A2 MATR3 MED16 MRPS18C MSTO1 MYO6 NDUFA13 NDUFB6 NDUFV1 NECAP2 NUP88 OAS3 PCSK7 PEX14 PEX16 PEX2 POLB POMGNT1 PSEN1 RAD51 RPL3L SNRNP25 SNTB1 SNUPN SORBS1 SPTA1 STEAP2 STX2 TIMELESS TIPIN TLN1 TTN TUBGCP3 U2AF1 WNK4 XPO7 YIPF1 ZWINT
Column: pone.0123047.s003.xlsx-Table_S2_C5_CC_trt_5_-_trt_0-Unnamed_40

Genes (84): ADORA3 ANAPC4 ANXA2 APTX AREG ARL8B ATG4C ATP5F1A ATP5PF AVEN BACE1 BCL2 BFSP2 CALCA CBX1 CCL20 CDC42EP3 CDK5RAP2 CENPF CETP CHAF1A CLDN4 CLDN9 CLN3 COIL COL9A3 COMT COPA COPB1 COX15 DLGAP5 ELP2 EXT2 FBN1 GDI2 GEMIN4 GUCY2D HCCS HDAC2 HDAC8 HNRNPR HSD17B2 INCENP ITGA5 ITGB1BP1 KATNB1 KCNMB4 KIFC3 LAMP2 LRP2 LYST MED17 MRPL19 MRPS21 MTX2 MYO9B NDUFA2 NDUFS1 NNT NUP98 PEX16 PEX2 PEX3 POMGNT1 PPT1 PRC1 PSEN2 PTGS1 QSOX1 RCC1 RPL7A SNRNP40 SNTB2 SPTAN1 STX4 STX6 SUMO1 TIPIN TJP1 TMPO TUBG1 UBE2I YIPF2 ZW10
Column: pone.0123047.s003.xlsx-Table_S2_C5_CC_trt_5_-_trt_0-Unnamed_41

Genes (82): ADRA1A ANAPC5 AP4B1 ARHGDIA ARPC1A ASIP ATG4D ATP5F1B ATP5PO B4GALNT1 BET1 BIRC5 BNIP1 CARTPT CCL22 CCNO CDH1 CENPF CHAF1B CLCN3 CLDN5 CNKSR1 COG2 COLQ COPA COPB1 COPB2 COX15 COX18 CPSF1 CROCC ECPAS ELP3 ESPL1 GHSR GNL3 GPAA1 GUCY2F HDAC3 HELLS HNRNPU HSD3B1 ITGA8 JUNB KCNN1 KLC1 LAMA2 LAMP3 LAYN MAL MED18 MPO MRPS22 MT-ND1 MYO6 NDC1 NDUFA6 NDUFS2 NF2 NUTF2 OPA1 PEX19 PEX3 PIGK PTGS1 RAB14 RAE1 RASSF9 RDH16 REPIN1 RPL9 SAC3D1 SNRNP48 SNTG1 SPTB SVOP TJP1 TNP1 UBE2I VAPA YIPF3 ZBTB16
Column: pone.0123047.s003.xlsx-Table_S2_C5_CC_trt_5_-_trt_0-Unnamed_42

Genes (82): ADRA1B ANG APOB ARHGDIB ARPC1B ATG4C ATOX1 ATP5F1C ATP6V1B1 BACE2 BET1L BMF BNIP2 CALR CAV3 CCL4 CCNT1 CEP250 CHEK2 CLDN6 CLIC4 CLN3 CNN2 COMP COPA COPB1 COPB2 COPE CORO7 COX18 COX6B2 CPSF3 CTTN ELP4 GJD3 H4C16 HAUS2 HDAC4 HERPUD1 HNRNPUL1 HSD3B2 IFI16 ITGA9 JUND KCNN3 KIF15 KLC2 LAMA3 LIPA MED21 MRPS24 MTMR14 MYO7A NARF NDUFA1 NDUFA9 NDUFS3 NF2 NPC1 NXT1 OXA1L PEX2 PIGK PIGS RAB35 RANBP2 RDH16 RER1 RGS12 RPS11 SLC35B1 SMC3 SNRNP70 SNTG2 SPTBN1 SYN3 TOP2B TPR TRIP6 WNK4 XRCC4 ZMIZ2
Column: pone.0123047.s003.xlsx-Table_S2_C5_CC_trt_5_-_trt_0-Unnamed_43

Genes (79): ADRA1D AP1G2 ARF6 ARHGEF2 ARPC2 ATP5F1D ATP7A ATRN BAAT BCAR1 BNIP3 BRCA2 CALU CCL1 CCL7 CCN2 CEP290 CHMP1A CLDN7 CLIC5 COL17A1 COPA COPB1 COPB2 COPE COPG1 CORT COX6B2 CS CYFIP1 ELP1 EPAS1 GPM6A HDAC5 HMGB1 HMGCR HNRNPDL HSP90B1 HTRA2 INTS11 ITGAD KATNB1 KCNN4 KIF20B KIF22 LAMA4 LRP2 MAP1A MED22 MRPS28 MYH9 NAGLU NDUFA13 NDUFAB1 NDUFS4 NPC1 PEX26 PI4KB PIGS PIGT POLR1G PPOX PRICKLE1 PRKN RAB3A RANGAP1 RHOT1 RPA1 RPS4X SLC35B1 SLC9A6 SNRPA SPTBN2 SSPN SYNRG TPX2 UPF1 VCL VDAC1
Column: pone.0123047.s003.xlsx-Table_S2_C5_CC_trt_5_-_trt_0-Unnamed_44

Genes (77): ADGRV1 ADRA2A AP1S1 ARFRP1 ARL8A ARPC3 ATP5F1E BAG3 BAX BCL2L10 BNIP3L BPIFA1 BUB1 CALU CAMLG CCL13 CD5L CDK8 CEP41 CIB1 CLDN8 COPB1 COPB2 COPE COPG1 COPG2 CORO1A CPSF6 CRH CTDNEP1 CTNNA3 CYCS DBNL DGCR6 ECPAS ERCC2 HDAC6 HSD17B2 HTRA2 ILF2 IMMT ITGAE IVNS1ABP KCNQ1 KLHDC3 LAMB1 LCK MAP1B MAP1LC3A MED26 MRPS35 MYO5A NDUFA2 NDUFB6 NDUFS7 NEU4 NRM PEX3 PICK1 PIGT PIGU PLIN3 PSEN1 RASSF9 RETSAT RHOT1 RHOT2 RPA2 RPS7 SLC9A6 SNRPA1 SPTBN4 SSR3 TINAG TRAPPC4 TTK XPO7
Column: pone.0123047.s003.xlsx-Table_S2_C5_CC_trt_5_-_trt_0-Unnamed_45

Genes (74): ADRA2B AP2S1 ARL8B ARPC4 ARR3 ATP5PB BAX BCL2 BCL2L11 BRCA1 CABP1 CANX CAV1 CCL14 CDH13 CDK9 CEP57 CIRSR CLDN9 COPB2 COPE COPG1 COPG2 COPZ1 CORO1C CRHBP CYCS DBT DKC1 DLG1 DMD ERCC3 HDAC7 HMGB2 HSD3B1 HSPA2 IMP3 ITGAM JAKMIP1 KCNQ2 KGD4 KIF15 KRTCAP2 LAMB2 MAOB MAP1LC3B MAP2 MAP3K11 MED30 MYO6 NDUFA6 NDUFS1 NDUFS8 NPC2 NUP107 P3H4 PEX6 PIGU PSEN1 PSEN2 RAB14 RHOT2 RPA3 RRBP1 SENP2 SGMS1 SNRPB SSR3 STS TCHP TUBG1 USH2A VWF WHRN
Column: pone.0123047.s003.xlsx-Table_S2_C5_CC_trt_5_-_trt_0-Unnamed_46

Genes (74): ADRA2C AP3S1 ARPC1A ARPC5 ARRB1 ATP5MC1 BCL10 BCS1L BEST1 BRCC3 C1QA CACNA1C CASP7 CBY1 CCL15 CDKN2A CEACAM8 CEP63 CNKSR1 COPE COPG1 COPG2 COPZ1 CRISP3 CSGALNACT1 CTTNBP2NL DDX19B DMP1 DNAH9 DNAJA3 DSC1 DYRK1A ERCC5 HDAC8 HMGN1 HSD3B2 HSPA8 IMP4 ITGAX KCNQ3 KIF20B KRR1 KTN1 LAMC1 MAD2L1 MAP1LC3C MAP4 MARK4 MCL1 MED4 NDUFA9 NDUFAB1 NDUFS2 NDUFV1 NME2 NUP133 PEX7 PPOX PPT1 PSEN2 RAB21 RAE1 RPA4 SDHA SERP1 SGMS2 SLC30A3 SNRPB2 SNUPN STEAP2 STX16 TRPC4 TUBGCP3 UTP4
Column: pone.0123047.s003.xlsx-Table_S2_C5_CC_trt_5_-_trt_0-Unnamed_47

Genes (76): ADRB1 APC ARPC1B ATG4A ATP5MC2 BABAM2 BCL2L10 BET1 BFAR C1QB CAPG CASQ1 CCDC88A CCL2 CDKN2AIP CETN1 CETP CLOCK CNN2 COPG1 COPG2 COPZ1 COX18 CRISP3 CRISPLD2 CTDSP2 DAG1 DHCR7 DNAI1 DSC3 DSPP EDF1 ERCC6 ETFA GET3 HDAC9 HSP90B1 HSPA9 INCENP ITGB3 KCNQ5 KIF20B KPTN LMAN1 LSM4 LUM MAF MAP7 MED6 MFN2 MPO NDE1 NDUFAB1 NDUFS3 NFS1 NNT NUP153 PDPN PHYH PSEN1 QSOX1 RAB14 RAB22A RANBP2 SET SLC25A6 SMARCE1 SNAPIN SNRPC SRP68 STEAP2 STS STX2 SUMO1 TSC1 ZW10
Column: pone.0123047.s003.xlsx-Table_S2_C5_CC_trt_5_-_trt_0-Unnamed_48

Genes (72): ADRB2 APC2 ARPC2 ASNS ATG4B ATP5MC3 BCL2L14 BID BNIP1 BUB1B C2 CAPZA1 CAV1 CCL20 CENPF CEP57 CETN3 CFH COIL COL17A1 COPG2 COPZ1 CRISP3 CRISPLD2 CSPG5 CTTN DAPK1 DNAI2 DST EED EIF5A EPB41L3 ETFB EZH2 HES6 HSPB1 HTRA2 ING2 ITGB4 KCNS1 KLHL7 LCK LMAN2L LSM6 MAGEE1 MAPT MCM2 MED8 MPV17 MYO7A NDC1 NDUFB6 NDUFS4 NEK2 NR3C1 NUP160 OPA1 PIPOX PSEN2 RAB5B RAB7A RANGAP1 RER1 S100A11 SLC2A4 SMC1A SNRPD2 SPG21 STX10 STX16 SURF1 TMED10
Column: pone.0123047.s003.xlsx-Table_S2_C5_CC_trt_5_-_trt_0-Unnamed_49

Genes (72): ADRB3 APEX1 APOBEC3F ARPC3 ATG4C ATP1A1 ATP5PF BEST1 BNIP3 C5 CA4 CAPZA2 CCDC3 CCL22 CFHR1 CHAF1A CHMP1A CHST10 COPZ1 COX18 CPSF1 CRISPLD2 CSPG5 CTNNA3 CUZD1 CXCL13 DCTN2 DNALI1 DNM1L ECM1 ELF4 EMD FIGLA FIS1 GJA1 HIF1A IL2RB ITGB6 JUN KRR1 KRTCAP2 LRIT1 MAP3K11 MCM3 MEFV MKRN3 MRPL32 MUC5AC MYO6 NAGLU NDUFS1 NDUFS7 NIN NUP214 OXA1L PIN4 PMVK QSOX1 RAB7A RAB9A RETSAT RHOT1 S100A6 SMC2 SNRPD3 SPINK5 STEAP2 STX2 SYNRG TAMM41 TMED2 TPR
Column: pone.0123047.s003.xlsx-Table_S2_C5_CC_trt_5_-_trt_0-Unnamed_50

Genes (70): ADRM1 API5 APOBEC3G ARPC4 ATG4D ATP2A2 ATP5PO BID BSCL2 C8A CAPZB CCDC88A CCL4 CD151 CFHR3 CHAF1B CHST2 CKAP5 CPSF3 CRISP3 CSPG5 CUZD1 CXCL2 DCTN3 DGKD DLG1 DOCK4 DOP1A ECM2 ELL2 EPC1 FOXE3 GATM GJA8 HMGA1 IL2RG IRAG2 ITGB7 JUNB KTN1 MARK4 MCM7 MID1 MRPL10 MSTO1 NDUFS2 NDUFS8 NEU4 NID2 NPM1 NUP50 P3H4 PHB1 PITRM1 PNPLA8 POLR2A RAB9A RAMP2 RER1 RHOT2 S100B SCRN1 SNRPF STAG3 STX6 TAPBP TIMM10 TMED10 VCP XPO7
Column: pone.0123047.s003.xlsx-Table_S2_C5_CC_trt_5_-_trt_0-Unnamed_51

Genes (69): AGER APOBEC3F APPBP2 ARPC5 ATP5IF1 ATP6V0E1 AURKA BIRC5 CABP4 CASP7 CCL7 CCP110 CD320 CD36 CFP CHEK2 CHST4 CLASP1 CRISPLD2 CTDNEP1 CUZD1 CYTL1 DGKD DMBT1 DOP1B DSC1 DTNBP1 DYNLL2 EFEMP1 ELP2 FAM156A FOXF1 GJB1 GRPEL1 ING2 INTS11 IRAK2 ITGB8 JUND LMAN1 MAGT1 MIS12 MRPL12 MTX2 NDE1 NDUFS3 NDUFV1 NPC2 NUDT21 NUP54 ODAM PAFAH1B1 PHB2 POLG2 POLR2B PRDX5 RABEP1 RAMP3 RHOT1 RTN1 SCYL3 SENP2 SNRPG SUV39H1 SVOP TAF10 TIMM13 TMED2 TRIM23
Column: pone.0123047.s003.xlsx-Table_S2_C5_CC_trt_5_-_trt_0-Unnamed_52

Genes (70): AGTR1 APOBEC3G APPL1 ATP6V1F AURKC BAK1 BNIPL CALCA CAV1 CBX1 CD248 CD2AP CD38 CHI3L1 CHMP1A CHST5 CLASP2 CPSF6 CSPG5 CUZD1 DARS1 DGKD DMBT1 DMXL2 DSC3 EFEMP2 EFHC1 ELP3 ENTPD4 EPB41 FIS1 FOXF2 GET3 GJB2 HADHB IRAG1 IVNS1ABP KCND2 KIF22 L3MBTL4 LMAN2L LYAR MRPL23 MT-ND1 MYCN NDUFS4 NEK2 NEU4 NUP62 PCGF5 PMPCA POLR2D PPT1 PXMP4 PXN RABEPK RHOT2 RTN4 SFTPD SGCA SNRPN SNUPN SUPV3L1 SYCE1 SYN3 TESC TIMM17A TLR4 USO1 VCP
Column: pone.0123047.s003.xlsx-Table_S2_C5_CC_trt_5_-_trt_0-Unnamed_53

Genes (69): AGTR2 APPBP2 APPL2 ATG4A ATP8B1 AVIL BAX CABLES1 CARTPT CBX5 CD52 CD5L CD63 CDC16 CES2 CHI3L2 CHST6 CIB1 CLIP2 CUZD1 DAD1 DBH DDX11 DMBT1 DMXL2 DST ELP4 ENPP7 EPB41L2 ERBIN FIS1 GATAD2A GATM GJD3 HCCS KAT5 KLHDC3 KLHL20 LRIT1 MDM2 MRPL40 MYH9 NDC80 NDUFA1 NDUFS7 NECAB3 NIN NNT NUP88 PCM1 POLR2E PPOX RAB14 RABGAP1 RASSF9 RTN1 SCP2 SELENOS SGCB SLC17A5 SNW1 SUMO1 SYCE2 SYNRG TFB2M TIMM17B TLN1 TNFSF12 VAMP4
Column: pone.0123047.s003.xlsx-Table_S2_C5_CC_trt_5_-_trt_0-Unnamed_54

Genes (67): AFDN ALK APPL1 ARID1A ATG4B AVEN BBC3 CADPS CAV3 CCNH CD59 CDC20 CDH13 CIB1 CIRSR CLASP1 CLCN3 CNTRL DDOST DDX21 DGKD DLK1 DMTN DMXL2 DST ECE2 EPAS1 EPB41L3 ESPN FBLN1 FURIN GCM1 GLE1 HSD3B1 IRAG2 LAYN LMO4 MRPL41 NDC1 NDUFA13 NDUFS8 NIFK NPM1 NPM2 NUP98 OPA1 ORMDL1 OSMR P3H4 PLK1 POLR2J RAB7A RANBP9 RNF32 RTN4 SDHA SGCD SGMS1 SLC25A17 SPACA3 TERF2IP TIMM23 TIMM44 TPD52 TRAPPC4 TSC1 TXNL4A
Column: pone.0123047.s003.xlsx-Table_S2_C5_CC_trt_5_-_trt_0-Unnamed_55

Genes (68): ANPEP APPL2 ARID1B ATG4C AVP BASP1 BCAT2 CALR CCL1 CCNO CD68 CDC27 CEACAM8 CLASP2 CLDN14 CLN3 CNTROB COL25A1 DDX19B DDX24 DMBT1 DST DUSP6 ECE2 EGFR EPC1 ERBIN ESPN EVL FBLN2 GEMIN5 GGA2 GNAZ HSD3B2 LIG4 M6PR MAGT1 MED17 MORF4L2 MRPL42 NDUFA2 NDUFV1 NRAP NSL1 NUDT21 NUTF2 OSTC OXA1L POLR2L PPP4R2 RAB9A SDCBP SDHD SELENOS SGCE SGMS2 SLC27A2 SLC30A3 SRGN STAU1 TIMELESS TIMM50 TPD52L1 TPR U2AF1 UTP4 VWF WASF2
Column: pone.0123047.s003.xlsx-Table_S2_C5_CC_trt_5_-_trt_0-Unnamed_56

Genes (64): APH1A ARID1A ARID4A ATG4D B4GALNT1 BBS4 BCKDHA CCL13 CCNT1 CD7 CDK1 CETP CLCN3 CLDN8 CLN5 CLN6 COLQ CROCC DDX47 DERL1 DMXL2 ECE2 EDN1 EGFR ERCC2 EVL EZR FBLN5 FLG GEMIN6 GGA3 GUCY2D HTRA2 IRAG1 KYAT1 LRPPRC MBTPS1 MED23 MMP25 MPHOSPH10 MRPL51 NDUFA6 NNT NUFIP1 NXT1 PARD3 PCGF5 PEX16 PHB1 PPARGC1A RABGAP1 RAMP2 SGCG SGMS1 SLC25A1 SMAD3 SNX17 SPCS1 STS TIMM8B TIPIN TPPP TRIM27 U2AF2
Column: pone.0123047.s003.xlsx-Table_S2_C5_CC_trt_5_-_trt_0-Unnamed_57

Genes (64): APLNR ARID1B ARIH1 ATRX BACE2 BCKDHB BFSP2 CCDC88A CCL14 CD70 CDK5RAP2 CFH CLDN17 CLGN CLOCK COG2 COPA CTAG2 DDX54 DERL2 DST EDN2 EGFR ERCC3 FAP FBN1 FLG FLNA FURIN GEMIN7 GJA1 GLG1 GUCY2F IMMT IRAG1 MAD2L1 MED7 MPP2 MRPL52 MYBBP1A NDUFA9 NECAB3 OGDH OIP5 PARD6A PARP1 PCM1 PHB2 PIGA POLR1G PPARGC1B RAMP3 RNF19A SGMS2 SLC25A11 SMC3 SRP9 STEAP2 TIAL1 TIMM9 TTN TYR WTAP ZCRB1
Column: pone.0123047.s003.xlsx-Table_S2_C5_CC_trt_5_-_trt_0-Unnamed_58

Genes (65): APOM ARID4A AURKA BCAR1 BCKDK BIN1 BMAL1 CCAR2 CCL15 CCNA1 CDC23 CDH5 CENPF CFHR1 CLINT1 CLN3 COIL COPA CP DCTN1 DDX56 DERL3 ECE2 EDN3 ERCC5 FBN2 FGD1 FLG FLNB FURIN GALNT15 GJA8 GLIS2 GNAS HADHB MAF MPP3 MRPL55 NAA15 NDUFAB1 NECAB3 NPLOC4 NUCLEOLIN OPA1 PAFAH1B1 PARD6B PIGB PKD2 PMPCA POLA1 RPGRIP1L SCAF11 SFTPD SLC25A15 SNTB1 SPCS1 SRPRA STIM1 STS TOM1 TOMM22 TUBG1 VAPA XPO7 ZMAT5
Column: pone.0123047.s003.xlsx-Table_S2_C5_CC_trt_5_-_trt_0-Unnamed_59

Genes (61): APP ARIH1 ARPC1B AURKC BCL2 BCL2L10 BIRC5 CCL2 CDA CDC26 CEACAM1 CEP250 CFHR3 CLN3 CLN5 COPB1 CPA1 CPSF1 DCTN2 DEDD DHCR7 EFNB1 EGFR ERCC6 FGD2 FMOD FSCN1 FURIN GALNT15 GIPC1 GJB1 GOLGA3 GTF2F1 HCCS MAOB MCM2 MRPS10 NAA16 NDUFB6 NEK11 NOTCH2 ORMDL1 OXA1L PAM PCDH1 PIGC PKHD1 POLR2M PPOX SAC3D1 SLC17A5 SLC25A22 SNTB2 STEAP2 STX6 SYK TOM1L1 UBE2I UQCRB VPS4A ZRSR2
Column: pone.0123047.s003.xlsx-Table_S2_C5_CC_trt_5_-_trt_0-Unnamed_60

Genes (61): AQP1 ARPC2 AVIL BCL2L1 BCL2L11 BMAL1 BMF CCL20 CDC40 CDO1 CEACAM4 CEP290 CFP CLN5 CLN6 COPB2 CPB2 CPSF3 DCTN3 DEDD2 DHRS9 EPRS1 EZH2 FGD4 FLG FSCN2 GALNT15 GIPC1 GJB2 GOLGA4 GOLIM4 GTF2H1 HAPLN1 HSD3B1 MARS2 MCM3 MRPS11 NCOA6 NDUFS1 NF2 NOTCH4 OSTC PCNA PDZD2 PHB1 PIGF PLK1 PRICKLE1 PSEN1 SASS6 SLC25A3 SNTG1 SPACA3 STIM1 SYT3 TAF1 TGFBR1 TPP1 UQCRC1 WBP2NL ZBED1
Column: pone.0123047.s003.xlsx-Table_S2_C5_CC_trt_5_-_trt_0-Unnamed_61

Paper: PMC4386824 (part 37 of 41)
